Paper: PMC5153400
Gene lists read by software from the paper's tables and supplementary files (Rummagene). Names were converted to human gene symbols, whatever the organism studied; row order is not kept.

Column: 40064_2016_Article_3763.nxml--Patient
Genes (8): ATP5PF, F10, F2, F3, F5, F7, F8, F9
